Paper: PMC13757069
Source: Rummagene, which extracts columns of genes from supplementary tables. Genes are given as human symbols even where the study used another organism, and not in the table's order.

Column: 13062_2026_943_MOESM1_ESM.xlsx-Table_S1-Unnamed_1
Genes (94): GDF10, SERPINA12, IL18, CFH, SAA1, CRYAB, LCN2, SFRP5, PTGDS, ITLN1, CFD, VEGFD, CILP, VCAM1, CCN4, AZGP1, C1QTNF12, IRS1, PCOLCE, GPC4, TGFB2, GPX3, ANGPTL8, CAV1, SPP1, CCL2, HMGB1, TNF, DLK1, BMP4, DLL1, RBP4, APOM, ADIPOQ, AHSG, NAMPT, C1QTNF4, ORM1, NMB, ANGPTL6, ANGPTL4, C1QTNF1, CCN5, C1QTNF3, C1QTNF7, CXCL14, GHRL, METRNL, ANGPTL2, APLN, SERPINF1, SFRP4, SIRT1, TIMP1, C1QTNF6, C1QTNF2, FBN1, GM2A, C1QTNF9, TAFA5, LEP, FSTL1, DGAT1, NRG4, HMOX1, FABP4, CXCL1, RARRES2, SLC2A4, DPP4, SOCS3, RETN, C1QL3, PTPN1, C3, ITIH5, CRP, TGFB1, CXCL5, GREM1, CLU, ADISSP, FGF21, IL1B, SSTR2, VEGFA, GRN, IL6, IL10, HGF, FNDC4, BMP7, LRG1, DPT

Column: 13062_2026_943_MOESM1_ESM.xlsx-Table_S1-Unnamed_4
Genes (92): DLL1, SPP1, CXCL14, DGAT1, CILP, FNDC4, C1QTNF9, SLC2A4, C1QTNF1, IL18, TGFB2, DPP4, AHSG, NMB, ANGPTL4, LRG1, SERPINF1, CCN5, TIMP1, IL10, ADIPOQ, ANGPTL6, SAA1, FGF21, C1QL3, ANGPTL2, CAV1, FBN1, C3, NRG4, CFD, BMP7, APOM, C1QTNF3, HMGB1, HGF, GHRL, GDF10, DPT, RETN, CCL2, TNF, APLN, ADISSP, NUCB2, HMOX1, IL6, FABP4, SFRP4, NAMPT, FSTL1, SERPINA12, GPX3, CXCL1, CXCL5, LGALS3, AZGP1, GREM1, ISM1, VCAM1, ORM1, C1QTNF4, METRNL, C1QTNF12, LEP, ANGPTL8, RARRES2, ITLN1, BMP4, VEGFA, DLK1, IRS1, CCN4, PTGDS, TGFB1, SIRT1, CRP, RBP4, CRYAB, C1QTNF5, IL1B, CLU, GRN, C1QTNF6, ACE, GPC4, PTPN1, LCN2, SOCS3, ITIH5, SFRP5, CFH

Column: 13062_2026_943_MOESM1_ESM.xlsx-Table_S1-Unnamed_5
Genes (87): ANGPTL2, SPP1, PTGDS, GDF10, TNF, PTPN1, RBP4, C1QTNF1, CRP, HMOX1, ACE, HMGB1, SOCS3, DPT, GRN, CFD, C1QL3, FBN1, RARRES2, CXCL1, IL18, GPX3, ITIH5, LEP, SFRP4, CLU, CCL2, CCN4, VCAM1, GHRL, RETN, VEGFA, LGALS3, NMB, DPP4, BMP4, SIRT1, AZGP1, C1QTNF6, FGF21, SERPINA12, APOM, APLN, ADISSP, C1QTNF9, DLK1, ANGPTL8, DLL1, IL6, BMP7, IL1B, C1QTNF3, ISM1, C1QTNF5, CAV1, FSTL1, CFH, IL10, AHSG, SLC2A4, TIMP1, FABP4, NUCB2, LRG1, HGF, FNDC4, GREM1, C1QTNF4, METRNL, IRS1, ORM1, GPC4, NRG4, SFRP5, CXCL14, LCN2, SAA1, C1QTNF12, CILP, CXCL5, CCN5, ADIPOQ, DGAT1, CRYAB, ANGPTL4, ITLN1, NAMPT
